Paper: PMC9373836
Source: Rummagene, which extracts columns of genes from supplementary tables. Genes are given as human symbols even where the study used another organism, and not in the table's order.

Column: DataSheet_1.docx-5-Supplemental_Table_S6_Top_correlations_between_proteins_and_secondary_outcomes
Caption: criteria. The main cause of ICU admission among non-COVID-19 patients was pneumonia (42.85%) ( **Supplemental Table S1**)  Click here for additional data file
Genes (11): ANXA4 CALR CCL13 CCL8 CD1C CST5 PILRB PTPRJ SERPINB6 SERPINB8 TRIM21
